Paper: PMC4567800
Source: Rummagene, which extracts columns of genes from supplementary tables. Genes are given as human symbols even where the study used another organism, and not in the table's order.

Column: 13046_2015_219_MOESM4_ESM.xlsx-known_cancer_genes-Gene_symbol
Genes (61): AHNAK AK2 ALB ALDH2 ALMS1 ARHGAP26 B2M BAZ2B BTG1 CASP8 CDC6 CHD4 CREB3L2 DDX5 DENND4A DMXL1 DNAH7 EGFR EIF4A2 EPS15 ERBIN ESPL1 EWSR1 EZH2 FGFR2 FLNB GNA11 HDAC9 HNRNPU KIF14 KLF6 LITAF MAP7 MDM4 MLLT3 MNX1 NDRG1 NEK2 NF1 NFIB NONO NRAS PTPN11 RNASEH2A SEPHS1 SFPQ SH3TC1 SLC29A1 SMC2 SPDL1 SRSF1 SRSF2 TCERG1 TLE4 TRO UBB UTY WT1 XPO1 ZHX2 ZRSR2

Column: 13046_2015_219_MOESM2_ESM.xls-mRNAs_co-expressed_with_lncRNA-Gene_symbol
Genes (299): ABLIM1 ABO ACTR3B ADSL ADTRP AHSA1 AKAP17A ALDH2 ALMS1 AMPD1 ANAPC5 ANOS1 ANXA2 AQP6 ASF1B ASMTL ATAD2 ATP5F1B ATP5MF ATXN7 AURKA B2M B4GALT1 BCAN BHLHE41 BICDL1 BIRC5 BLOC1S5 BMI1 BZW2 C1orf54 C22orf31 C2orf72 CADM3 CALB2 CAND1 CASP8 CCNA2 CCNB1 CCNB2 CCNF CCNT2 CCR10 CCT2 CD99 CDC14B CDC25A CDCA8 CDKN3 CDX1 CENPE CENPI CENPN CENPU CETN3 CHD4 CHEK1 CHKA CHRNA2 CHST15 CLASP2 COL6A1 COL9A2 CPEB3 CRADD CREB3L2 CSRP1 CTNND2 CTPS1 CWH43 CYB561 CYB5R1 DAZ1 DAZ2 DAZ3 DAZ4 DCAF8 DDX21 DDX3Y DDX5 DECR1 DEFB4A DENND4A DFFA DHX15 DLGAP5 DMXL1 DNAH7 DNAJC25 DNAJC25-GNG10 DSCC1 DYSF EEF1A1 EIF1AX EIF1AY EIF4A2 EMC1 EPM2AIP1 EPS15 ESPL1 EVI2B EWSR1 F7 FA2H FABP4 FAM216A FAM53B FASTKD1 FBXO3 FEN1 FGFR2 FH FIRRM FLNB FMNL1 FNDC3A FOXM1 FZD6 GEMIN6 GGH GLP1R GMCL1 GMCL2 GNA11 GNG10 GOSR1 GPKOW GPR27 GTPBP4 GTSE1 HEY2 HIRA HMGB2 HMMR HOMER1 HOXA6 HPRT1 HSD17B10 IDH3B IKBKB JMJD4 JRKL KAT2B KCNF1 KCNJ14 KDM5D KIF14 KIF2C KLF3 KLF7 KLF9 KLHDC10 KLHL29 KLHL7 KLK13 KLK7 KPNA6 KPNB1 LILRA4 LITAF MAP4 MAP7 MBD4 MCM4 MDM4 ME2 MED13 MEF2A MFAP2 MFAP3L MFN2 MGLL MKI67 MLLT3 MLXIP MNX1 MPC2 MSANTD2 MTPAP MYBL2 NAB1 NASP NCAPH NDUFA10 NDUFB2 NDUFB3 NEK2 NELFE NEMP1 NF1 NFIB NLGN4Y NR1D2 NR3C1 NRAS NSG1 NUDT3 NUP133 NUP205 ODF1 OSGEPL1 PCID2 PDZK1IP1 PELI1 PFKM PHACTR4 PHIP PIAS1 PIN4 PKLR POLE2 POLR2H PPP1R9B PPT1 PRDX1 PRIM1 PTPN11 PTPN21 PTTG1 RAB35 RAD51AP1 RAD51C RAPGEF6 RASGRP1 RBL2 RBM8A RBMY1A1 RBMY1B RBMY1C RBMY1D RBMY1E RBMY1F RBMY1J RNASEH2A RNF103 RNF6 RPL39 RPL41 RPP40 RPS4Y1 RUFY3 S100PBP SART3 SEC24B SEC62 SEMA6B SENP3 SERINC2 SGCD SH2B3 SH3TC1 SLC25A5 SLC25A6 SLC37A1 SLTM SMC2 SOS2 SP3 SPAG4 SPAG5 SRSF1 SRSF10 SRSF2 ST14 STMN1 TACC3 TJP1 TLX2 TMCO6 TMEM120B TMEM165 TMSB4Y TNPO3 TOP2B TPT1 TRIM5 TSPY2 TSPY3 TSPY4 TXNDC5 UAP1 UBB UBE2C USB1 USP12 USP9Y USPL1 UTP3 UTY VRK1 WDR33 ZBTB20 ZBTB35 ZEB1 ZFX ZFY ZHX2 ZRSR2 ZWINT
